Source: Rummagene, which extracts columns of genes from supplementary tables. Genes are given as human symbols even where the study used another organism, and not in the table's order.

Genes (481): ATXN3, ZNF586, HMGXB3, PAK1, CASP7, LILRB2, ZNF184, PRX, SORCS1, MED13L, NCAPD2, NFRKB, BOD1L2, RPP30, ADGRF5, CTSS, MAP6, PRB4, TLN2, ARHGAP8, TRPS1, ZNF780B, PLXNA3, ZNF43, COX11, ZBTB38, LRRC63, CNOT3, LGALS3BP, PZP, AKR7A2, DCHS1, DPP8, C1GALT1, FCGR1A, PRR5L, CAPG, NEMF, UGT2B4, ZNF860, DENND5B, CFHR2, P2RY11, PEX16, PPAN, SLC20A2, ALMS1, CSRNP2, PAX8, ANOS1, BCL2L11, CHD1L, PPCS, ZNF782, ZNF836, GBP1, GSTM4, RANBP9, DYSF, SZRD1, NOVA1, DCLRE1C, PEPD, CPQ, PTPRH, NINL, CADPS2, FGF1, KDM6A, CEP250, PAK2, LILRB1, ZNF780A, DGLUCY, TSEN2, ZNF273, GPC4, BAX, TOP6BL, ZNF417, NCAM1, PSEN1, PARP8, CARD19, SLC22A3, PDE4DIP, SHC1, DHDDS, ZNF493, BLCAP, ALDOB, IFI35, GLI3, TFRC, SLIT3, ZNF676, LRRC37A3, TRIOBP, KLHL13, AFDN, RNF150, RNF10, MINDY2, CHD7, ZNF678, KRT73, UBR5, UGGT1, NPAS2, PRKACG, MCAT, MS4A6E, AAMDC, VPS8, RHOT1, PLIN4, EEF1AKMT2, ZNF154, ZNF714, UNC93B1, RBMS3, BICC1, ZNF669, ZNF486, ZNF418, ZNF845, MXD3, PRB2, PTK2, COL8A1, TP53BP1, ERBB3, ZNF98, DCUN1D4, C16orf89, EPB41L4A, UIMC1, CDC20, B4GAT1, ATAD3B, E2F5, CRK, BDP1, DDX39A, FILIP1L, TBL1Y, CYP2R1, LUC7L2, GART, INPP5D, NECAB3, PTRH2, UNK, PGAP2, CHRNA7, SACK1D, AHNAK, DKK2, ZNF90, IGLL5, CASP5, PLBD2, PLEC, ZNF763, DCBLD2, LMNB1, CIBAR1, CFHR5, UBXN4, ACAN, SLC3A2, VGLL3, CST2, GSTM5, FN1, CR1L, NXF3, SMO, AMZ2, MESP1, CMC1, ABCA10, NSMCE4A, TNFAIP3, ZNF254, ARHGAP25, ARHGAP21, AKAP1, SLC13A3, WWP1, USP9X, ZNF69, BRD1, ZNF429, GRIK1, DENND6A, ZNF546, SEC24D, PCDHA13, QRICH2, MCM9, HMMR, MUC4, ZNF534, MKRN1, ZNF431, KIF24, DLX1, SLC12A4, FLNB, ZNF430, B4GALT3, ZNF765, HTATSF1, JMJD1C, TRAM2, TUBGCP2, SFRP1, AIP, SEPTIN2, ANKRD36C, NOCT, ZNF561, MAML3, ACSL4, RBM27, KCNMA1, AHNAK2, CDC14A, DUSP12, CYP2C9, KRT1, FAR2, DNAJB11, SLIT1, SIK3, ACTG2, CYP4B1, WWC1, APOL1, ARHGAP4, KMT2E, TBC1D30, EIF2AK1, COX10, DOCK8, RBM12B, ZNF615, LBX2, MYO9A, CAD, ZNF530, BUB1B, ZNF514, LILRA5, CYP4F11, KIF16B, GLUD1, KRT3, AP1B1, AGPS, ZNF708, OBSL1, APOBEC3D, ZNF257, NSD1, RAPGEF3, F5, ZNF141, PTPRK, TIMP3, CYP4F2, CES5A, ZNHIT2, PRMT2, GALC, TTC39B, JAK1, ACSS1, ZNF473, KRTAP5-10, SVIL, TFIP11, ZNF813, TRPV5, ZNF681, EFR3A, ZNF816, MAP3K20, VPS13B, IP6K2, SATB1, CEACAM1, ZNF844, ZNF28, MTSS1, ZNF594, SLAIN1, C8orf34, TEPSIN, HFM1, CAST, ODC1, PRUNE2, ITGAD, FCGR3B, FAT1, ZNF439, CDAN1, STAG3, PPRC1, MERTK, STK10, KRT85, TTN, G6PD, KAZN, ZNF225, OSBPL3, NOP14, ADGRE5, ARFGEF2, PNPLA8, FRY, MYH2, ZNF93, CLPB, C3orf62, SGMS1, PBK, CETN3, PRR36, CYTH1, OBSCN, ZNF284, MEF2C, ERCC3, TICAM1, HELLS, SPINK5, PRRT3, THBS1, ZNF248, AKAP13, ZDHHC8, ZNF442, USP35, CARNS1, SLC34A3, GOLGA3, MMP24, GLRX3, TEAD1, ZNF100, NFATC3, FXYD5, OLFML2B, GADD45GIP1, PPIH, HCLS1, SUMF2, NPIPB15, RGL1, CFAP300, ZNF573, SRRM5, ADHFE1, CXCR4, KDM3B, NEK1, MAP4K4, CENPT, MT1A, ANKRD36, SLC4A1AP, METTL14, RANBP2, HLA-DRB1, SPTBN1, IPMK, CFHR3, YARS1, DPY19L1, ZNF677, CDK19, ZNF492, EDEM1, PAX2, EBF1, SORT1, NBEA, ZNF814, ZNF652, CROCC, FAM13C, MYOF, TAF1L, BEND3, SORBS1, UBAP2L, HTRA2, ZNF600, UBR3, ZNF571, ZIK1, KIF27, ZNF695, TRMU, ZNF208, ABL2, XRRA1, ZNF519, ZNF629, ENPP2, PLG, LGALS9B, C19orf53, SLC35E3, ZNF736, VSIG2, PTPN18, ZNF724, UTY, TRPC6, FMO5, SKIDA1, PRSS3, PREX1, EPOR, PLCG1, SHROOM1, MYO7A, NCF2, FADS1, PIGL, ZNF551, MYCBP2, DND1, NOX4, SDHA, TSPAN16, FAM120B, ZNF626, ZNF665, LMO7, WDR7, ADM2, PAPOLG, HERC2, CLEC7A, ZNF92, NAPSA, ZHX1, ZNF233, NBAS, MAGEC1, COPS9, TIMELESS, EIF2S3B, DTNA, ZNF543, PCDHGB4, ITGA6, GCNA, CADM2, P2RX2, CADPS, UGT2B7, ZNF585A, POMZP3, ZNF235, XPO5, CNTNAP3B, SHANK2, ERG, HDAC9, ZNF121, ZNF627, ZNF107, TIGD2, NR2C2
Column: pone.0101431.s002.xlsx-Table_S8-Unnamed_39; pone.0101431.s002.xlsx-Table_S10-Unnamed_2
Caption: 16 prostatic cancer specimens (9 different patients and 2 cell lines; Table S1 in **File S2**)  Supplemental tables S1-S18. Table S1, Overview of sequencing libraries. Table S2, The distribution of the type of RDDs across different regions of the genome. Table S3, RDD site type distribution in different genomic regions. Correlation coefficients among samples for each genomic feature are provided. Table S4, RDD sites identified in our study which overlap with the DARNED database. Table S5, Comparison of RDDs frequency between conserved elements (phastConsElements46way) and transcript regions. Table S6, Type distribution of clustered RDDs. Table S7, Overview of total RDDs in different genomic features in each sample. Table S8, Genes with RDDs affecting exonic regions. Table S9, Rank of gene expression or RDD frequency correlation between pairs of samples. Table S10, Deleterious non-synonymous RDDs. Table S11, Genes with miRNA target RDDs and their expression in each sample. Table S12, Breakdown of miRNA targets with RDDs in each sample. Table S13, Correlation between miRNA target RDDs and gene expression. Table S14, Validation of mirT RDDs. Table S15, Additional vaidation in an independent prostate cancer patient cohort. Table S16, Percentage of the genes with miRNA target RDDs that were upregulated in primary prostate tumor from other microArray datasets. Table S17, Normalized gene expression levels for each sample. Table S18, All identified RDDs.(XLSX)  Click here for additional data file

Genes (483): CIBAR1, BOD1L2, ZNF225, MYO7A, HCLS1, MXD3, CMC1, CXCR4, DPY19L1, APOL1, ZNF530, ZNHIT2, PCDHGB4, MCM9, HMMR, KRT1, VSIG2, HTRA2, SRGAP2, UBXN4, CHRNA7, DNAJB11, HELLS, NEMF, C3orf62, CDK19, MAP3K20, CETN3, DPP8, CRK, SUMF2, ZNF724, SORBS1, ANKRD36, UGT2B7, TIMP3, CYP4B1, SHROOM1, SIK3, TRAM2, SEC24D, KRT3, ZNF600, ZNF845, CASP7, UBAP2L, CST2, CENPT, SLC34A3, DENND5B, ACAN, KAZN, MEF2B, IPMK, LRRC37A3, ZDHHC8, PRB4, SDHA, LMO7, ZNF708, DKK2, SHC1, ZNF813, ZNF571, AKR7A2, ALDOB, USP9X, CYP4F11, CDAN1, GCNA, CARD19, ZNF714, ZNF235, LMNB1, ZNF430, PZP, DGLUCY, ZNF100, CADPS, TRPS1, UGGT1, C1GALT1, TICAM1, DLX1, SHANK2, ZNF561, PRMT2, SLC20A2, ADGRF5, LGALS3BP, CYP2R1, EDEM1, ZNF629, AKAP1, RNF10, ZNF92, USP35, NCAM1, NBEA, FRY, RANBP2, FN1, IGLL5, MCAT, JAK1, LRRC63, GSTM5, FAM120B, ZNF677, ZNF678, NOX4, BEND3, PRSS3, ZNF780A, FAT1, MYCBP2, PTPN18, PPIH, FAR2, UGT2B4, METTL14, DDX39A, MINDY2, SPTBN1, CYP2C9, SATB1, B4GALT3, SRRM5, ZNF493, XPO5, PREX1, KDM3B, CARNS1, ZNF519, SLC12A4, ACSL4, PTPRK, OLFML2B, F5, ZNF121, RBM12B, ZNF473, PPCS, SLIT3, PRB2, PPAN, KRT85, MYO9A, GADD45GIP1, ATAD3B, CASP5, EEF1AKMT2, PIGL, MKRN1, COX10, TSPAN16, MAP6, ZNF652, ZNF486, VGLL3, SLC22A3, C8orf34, CAPG, APOBEC3D, NCF2, AHNAK2, MYH2, KIF27, CEACAM1, NOP14, ZNF615, CDC14A, PGAP2, KCNMA1, TNFAIP3, TRIOBP, ERCC3, IFI35, ZHX1, UBR3, UNC93B1, BUB1B, EFR3A, BDP1, DOCK8, PEX16, ENPP2, BAX, ZNF184, KRTAP5-10, BICC1, EIF2S3B, TP53BP1, DTNA, BLCAP, ZNF224, ZNF442, ERG, GALC, UTY, ODC1, GBP1, KMT2E, ZNF782, ZNF627, PSEN1, NOVA1, ZNF763, ZNF93, NBAS, RHOT1, STAG3, RBMS3, CR1L, AHNAK, STK10, NEK1, COPS9, CADPS2, PEPD, ZNF814, CYP4F2, ZNF573, GRIK1, LILRA5, ZNF665, DCBLD2, PLEC, BRD1, ZIK1, FAM13C, P2RY11, ZNF681, DCUN1D4, ZNF844, NBPF10, PRKACG, ZNF514, CNOT3, AKAP13, SORT1, NPAS2, CPQ, ZBTB38, OBSCN, SKIDA1, PAK1, ARHGAP8, UNK, GOLGA3, NFATC3, KRT73, CYTH1, DND1, GLUD1, SLC4A1AP, WDR7, DHDDS, XRRA1, PARP8, EPOR, FADS1, YARS1, GLRX3, GLI3, ZNF284, DCHS1, HTATSF1, UIMC1, PTK2, SGMS1, HFM1, FGF1, SFRP1, PAX2, ACSS1, MEF2C, ZNF417, OSBPL3, CFHR3, HLA-DRB1, SZRD1, OBSL1, TTN, TSEN2, TFRC, TEAD1, VPS8, ZNF492, NAPSA, ADHFE1, TIMELESS, SLC13A3, CROCC, WWP1, NPIPB15, NOCT, GART, DYSF, FMO5, TFIP11, FCGR1A, NECAB3, TEPSIN, TBL1Y, JMJD1C, CLPB, MAP4K4, LGALS9B, CFHR5, MERTK, MED13L, AFDN, SORCS1, TTC39B, ZNF585A, AP1B1, VPS13B, ZNF98, ZNF418, CHD1L, ZNF431, ZNF860, RPP30, ZNF90, PNPLA8, ZNF626, ZNF546, CNTNAP3B, ZNF43, SMO, TRPC6, EPB41L4A, TRPV5, HDAC9, MYOF, SLC35E3, LUC7L2, MAGEC1, PLBD2, PRR5L, PRRT3, C16orf89, E2F5, TBC1D30, PLG, COX11, SLC3A2, PTPRH, PLIN4, GSTM4, ZNF669, QRICH2, MMP24, ZNF107, FILIP1L, PLXNA3, ZNF780B, NINL, KDM6A, CLEC7A, ZNF836, CFHR2, SLIT1, EBF1, PRUNE2, RBM27, TOP6BL, KIF16B, ZNF594, ABCA10, ZNF69, PBK, C19orf53, CTSS, LILRB1, TIGD2, ARHGAP4, FCGR3B, MT1A, ALMS1, CDC20, ZNF28, ANKRD36C, FLNB, AIP, HERC2, ZNF248, POMZP3, KIF24, EIF2AK1, MUC4, ZNF765, GPC4, AGPS, DENND6A, MESP1, ACTG2, ZNF254, PTRH2, COL8A1, SACK1D, ZNF233, CAD, SLAIN1, TAF1L, DCLRE1C, ZNF141, ZNF586, LILRB2, PAPOLG, CES5A, ATXN3, ITGA6, PAK2, NR2C2, RANBP9, MS4A6E, SVIL, CHD7, MAML3, TRMU, SPINK5, ZNF534, IP6K2, RGL1, CSRNP2, ZNF816, UBR5, NFRKB, ANOS1, HMGXB3, PDE4DIP, PPRC1, MTSS1, WWC1, AAMDC, PCDHA13, ZNF695, ITGAD, ZNF551, NSD1, THBS1, TUBGCP2, ABL2, ZNF429, NCAPD2, ZNF727, ZNF257, BCL2L11, RNF150, PRX, ZNF208, CEP250, G6PD, ZNF736, ARHGAP21, FXYD5, P2RX2, DUSP12, RAPGEF3, ZNF543, TLN2, PLCG1, NXF3, ZNF154, CFAP300, ADM2, ARHGAP25, ZNF273, NSMCE4A, KLHL13, ZNF676, FCGBP, ERBB3, ARFGEF2, CADM2, LBX2, AMZ2, PAX8, INPP5D, CAST, ZNF439
Column: pone.0101431.s002.xlsx-Table_S10-Unnamed_3

Genes (10): IFT22, ZNF616, GRIK1, CSNK1A1L, POLH, SDHA, RABEP2, CCNYL1, ZYG11A, RIGI
Column: pone.0101431.s002.xlsx-Table_S11-Unnamed_7

Genes (1159): GID8, HEBP1, NDUFV3, SON, GINS4, ROBO2, ZNF611, DVL2, USO1, MXRA7, ZNF461, PLPBP, DDX3X, ELAPOR1, CIAO2B, LUZP2, SLC19A3, SIRT2, HLA-DOA, ANKRD40, PER1, GNAI1, TTC21B, DNAAF10, MRPS16, CARHSP1, PIGX, ALDH16A1, CXCL5, SHC1, MCTS2, LEF1, GLOD4, CLCC1, PBLD, ALDH1L1, PROSER3, SIK3, MTURN, NEMF, MRTO4, TOGARAM1, P2RX5, TM2D3, LZTS2, CTC1, PSPH, GALNT7, MYO7A, FZD4, SYT15, GDPD1, APOBEC3F, CRPPA, CCDC125, CCDC102B, SENP7, CFDP1, ZNF808, THSD1, MECR, SIRPA, ZNF529, GMCL2, CAPRIN1, PCOLCE, APOOL, AGMAT, HLA-G, IFT52, SLC25A14, MTF2, APP, RHOU, TMEM25, NRP2, TOMM40L, ANO7, WAPL, CCNG1, RPS20, SS18L2, ADAP2, MTRF1, HAUS3, TMC5, BFAR, INSR, JAK3, FAABTP, WIPI2, TAB3, HIPK3, BTN3A3, MXI1, CELF2, ZFP30, ARMCX2, FKRP, GPRASP2, CD44, AP4E1, TMEM41B, TCF7L2, LHFPL5, TALDO1, CTSC, PRR5L, CFLAR, SLC3A1, FOXN3, GP2, CASP4, RNF44, DCHS1, MYO6, YWHAG, HGSNAT, MAX, MFSD11, MALT1, GATD1, BIRC6, ARHGAP17, SERP1, ICE2, SRSF2, SMG1, TENT4B, SEC24A, PCDHB16, APOC1, DEPP1, ZBTB3, GYPC, ZYG11A, ZSWIM6, TRMT2B, TSPAN9, GIGYF2, SUMO3, APLP2, ALKBH4, AKAP1, TIMM8A, MEF2A, MILR1, EIF2S3, EGR3, WASHC5, KIF1B, ZMIZ1, CCNYL1, ZNF764, STIM1, TUBGCP4, COMMD3, ACER3, ABCC5, NABP2, PRMT5, MICOS10, CREB3L2, KLF15, FGF7, NRAS, ADAM19, PTGR2, KRTAP12-1, ARL16, FAM221A, DIO2, ANP32E, BAGE5, MORN4, CR1L, GNPTAB, PGPEP1, CALM1, METTL17, TRAK1, ZNF785, TDRKH, MPHOSPH8, BSDC1, THAP11, ZNF813, HS1BP3, KLF9, NR3C1, RUNX3, CPT1A, GLB1L3, MVP, ZNF696, CEP104, TMEM192, CENPN, FNDC3B, THUMPD1, OSGEPL1, PLEKHB1, TRIM69, STUM, CLXN, KLHL27, CENATAC, LAX1, CLEC17A, DHODH, MAD2L1BP, RPRD1B, GNL3L, ZKSCAN1, ACSL6, DNAJC24, SPDYE5, TTF1, NXPE3, CEP128, CFAP43, CCND2, AASDH, NWD1, TMEM138, YPEL2, ATF7IP2, DOCK2, ASL, GPSM2, IREB2, VRK1, C16orf54, FKBP9, TIRAP, NFU1, GCH1, USP27X, ZNF845, TSEN2, PRKCH, SPN, PARD6G, TRIM65, UXS1, C1orf198, TMEM170A, CTDSPL2, ABI1, BPNT1, ATP1A4, TUBGCP5, CYFIP2, RIPPLY3, ZNF562, TMEM87B, PRRC2C, ZNF776, GOSR1, LRRC8A, GBP4, ATP2B1, ZNF544, MFAP3L, SLC35D4, UCHL1, ALDOC, DIP2C, MAP2K4, GJA1, TUT4, RSL1D1, TMEM35A, IGFBP2, EIF4H, BCAT2, KATNAL2, METTL16, TESK2, ZBED8L, GPR68, NSD1, SLC35E1, ARHGEF10, ACBD7, SMAD5, ANKDD1A, ZNF595, RBM8A, ASAH1, LRIG1, TMEM181, ELOA2, RBBP6, NR4A2, IDUA, BOD1L2, FOXF2, SHE, ESAM, TANGO2, WDR62, CHD1L, MED18, FAM184B, RNF213, SLC9A6, GPR157, S1PR2, H1-10, SPAG5, PARVA, ZBTB5, UBR3, OPA3, ZNF552, ZNF566, ZNHIT3, TOP3A, KLRD1, ZNF500, ZNF688, OSTM1, EIPR1, COL6A2, PYROXD2, PPP1R15B, IFNAR2, SMC4, ADH1C, HPS5, SNRPD3, CBLN2, GRAMD1B, PHLDB1, SPTLC1, TRADD, ARHGAP19, HM13, CWF19L1, UBXN2A, QPCTL, DDX11, PKNOX1, LACTB2, SLC25A37, H2AZ1, ZNF101, AGTR1, BICD2, ZNF90, ZNF841, DPY19L4, MRAP2, L2HGDH, YAF2, TIPRL, TDRD3, IFIT2, GNAI2, DENND4C, ZNF674, CHMP7, ZNF714, RIGI, RASSF1, PARP9, ZNF587, HILPDA, CLIC5, ROM1, PALMD, PPIL6, PAFAH1B3, NDUFC2, PABPC1L2A, ZNF337, ARL8B, COX18, INHBB, GPATCH8, DOHH, KLHL21, PPP6R2, PDCD7, DENR, ZNF320, SRD5A3, FOXP4, TIPIN, CYP2F1, NRXN1, MPZL1, GARIN2, SLC12A2, F12, FOXK2, ZNF7, CLASRP, WHAMM, SMYD4, DENND3, WDFY2, ADHFE1, PLEKHA2, CARD19, AP5S1, TTC12, FIBIN, HMGN4, LRRC34, PSMG4, DCLRE1C, LCN8, ZNF655, GGA2, DMXL2, PTPN3, DHFR2, ANO1, GNPNAT1, ZBTB49, METTL6, TRMT10B, ZMYM1, BRCA2, NRIP2, GSTCD, EFS, ZNF701, ZNF724, ZNF493, SLC17A5, ERO1A, KAT2B, SLC4A4, ELAVL1, ZFP36L2, APOL1, SFXN2, RPL27A, COPA, DOP1A, SPOPL, GINS1, E2F7, TCEA3, ARNT2, RNF170, AASS, AMOTL2, HCAR1, FLCN, SGIP1, QRSL1, KBTBD11, INMT, SLC30A4, FAM219B, BOLA1, TRIM33, FAM222B, KRT17, SLAMF7, LRP2BP, ZDHHC11, KRABD2, ABCA1, ZNF439, GADD45A, RNFT2, RNASE1, ASB16, GPLD1, RTKN2, CHAMP1, DNAJC30, FAM153A, SUPT16H, SAP30L, RNF26, ARHGAP8, THRA, DUSP18, POT1, MYSM1, PRKCB, AUH, ZNF277, BUB3, LRRK1, SLC2A10, NMB, PSEN1, PLXDC2, CCDC82, GON4L, SANBR, PECR, MLKL, NKIRAS2, CCL4L1, VCAN, TLL1, VMAC, RPP25L, DGKH, LILRB1, IFT25, ZNF577, HSPB8, ZNF517, AKAP9, PHACTR4, SLC44A5, ANKRD16, SYAP1, RAB2B, ZNF367, PTK6, DDX52, RASL12, TEP1, SUSD2, PPIE, TAOK1, GOT1, PCSK7, AP1S3, DNAJA1, MCM8, SCIMP, TDRD1, ZNF43, MCMDC2, CBX4, MTOR, WWC3, RIMOC1, ORC6, RIC8B, SLC13A4, DHTKD1, RBMS1, ZNF250, ARSD, B4GALT3, PTOV1, EPS15, SLCO3A1, PNPT1, ATR, EDARADD, GOLGB1, MTBP, GPALPP1, FAAP24, GPC6, RFFL, CIAPIN1, CREG1, S100PBP, ELK4, THNSL1, PRDM10, EXOSC2, ERAP1, ZNF814, POLM, DNAJC5, IGLON5, CEP97, GTF2IRD2, SLC30A5, EVI5, SNX22, SMG8, PPIA, SLC35B3, CMTM3, EXOG, PLPP5, MPPE1, ADGRG6, PAN3, IQGAP1, CCDC142, DCAF8L1, JMJD6, MPV17L, C2CD2, VEZF1, NCAPG2, TTC8, ZSWIM1, PDGFD, TYW1, CTSS, AKAP13, ARHGAP5, DNAJB6, BTF3L4, RHOT1, C14orf119, CTBP1, ARHGAP1, HADHB, ZNF395, ANKEF1, GPI, UBQLN1, CD79B, RBSN, RBM48, SBF2, NSRP1, PPP1R2B, REPS2, DRC8, WDR7, SCPEP1, RABEPK, CHEK1, FHDC1, ERCC4, USB1, DOCK8, MEN1, UHRF2, RB1, ATP1A2, NHEJ1, BMPR2, SOBP, KSR1, ATAD2, RASA3, NOP14, PRSS2, PDE12, SPRYD4, GKAP1, ARHGDIB, CENPH, GPX3, KATNIP, FER, ALG11, CAMK2B, C15orf40, SERTAD3, HUNK, ZNF626, ZNF234, CCNC, ZNF284, PRORP, EEF2K, PRR11, MAPKAP1, RIN2, ZNF527, UBE3C, RAD51, TMEM67, DTD2, TCEANC2, LNPK, NOCT, PHF2, ACBD4, KIAA1143, LMBR1L, ADD1, MKX, MIA, MAP2K3, CALCOCO2, MTAP, TNRC18, AK5, HP1BP3, GTF3C4, ALG10B, RMI2, COL1A1, FCRL5, PAICS, IL17RA, TCTA, TRMT6, BTBD7, ATG14, H3-5, HPS4, AJUBA, ZBTB18, ARFGEF2, ZNF417, ZNF525, LYPD5, JADE3, SPIN3, PTPRJ, FAM9C, MBD5, BCL10, TMEM106A, NOM1, PCM1, ELL, ZNF708, SS18, FERMT2, NUP43, ZRANB1, TXNDC16, IFT22, PSMA2, GM2A, RBM38, ADCYAP1, IAH1, RBM14, ADAT1, USP48, NMNAT1, CHID1, N4BP2L1, TCFL5, VPS45, LAMC1, FOXRED2, SPATA1, PRDM4, NME1, INTS6L, FBXO28, DUSP6, ZNF718, SEC31B, ANKRD13A, ATP1B1, PCSK6, FCF1, ZFAT, NUF2, SEPTIN1, SPCS3, SRP9, EDEM1, NMT2, MZF1, FBXW8, ZNF700, MYO5B, MT1H, BDKRB2, SLC11A1, KIF4B, ZDHHC24, INIP, ZNF557, PALS1, TNRC6A, MEF2C, NIBAN1, SPNS1, FAM20B, MBNL1, SLC25A35, JMJD1C, CR2, GAS2, MINDY2, ZHX2, RBMXL1, BAZ2B, AKR7A3, CCSER2, ID1, WRAP73, PAQR5, MAF, USF1, ZNF431, BCAM, GGCX, PILRB, NAIF1, DACT1, MSRB2, GIPC3, MRI1, AIF1, MFN2, ZMAT3, TTF2, RIPOR2, RPUSD1, YWHAH, WDR91, WDR90, ZNF333, NOL9, UBOX5, TOMM40, XPNPEP3, SCP2, TRUB2, CRLF3, ZNF85, ICMT, ZNF263, CASD1, ZNF273, IFT54, NT5C1B, ATP13A3, ZNF765, SYT11, AKIRIN2, TAF15, ARID2, SIAH2, VWA5B1, COL6A3, NUCKS1, TNKS, ZNF280C, SLC22A3, ZBTB21, BLOC1S4, BKGD, GLRX3, DDX5, ULBP3, ZNF69, PDGFRA, CCR5, SUGP1, DNAI7, NLK, HDAC4, UBE2B, WDR31, SIK2, DCAF16, COPZ2, SMARCA2, ARID4B, PAX8, PCCB, CAV2, RNF207, SPECC1, MCEE, SPDYE3, XPO5, TMED4, TIPE1, ZNF554, F2, AMPD3, SNAP23, PPARG, ZNF18, PVR, CYCS, RECK, HLA-DQA2, TASP1, SMYD3, SAGE1, SMU1, NBPF3, MANBA, MEIOC, TSNARE1, SMIM14, ACOX1, PAK1, RTN4IP1, HEATR3, KTI12, BIN1, FAM91A1, DTWD2, ARHGEF25, DENND11, INTS2, VPS41, CXCR2, ADNP, APOBEC3D, PTPRG, TATDN3, ZNF530, PFAS, INPP5B, RFPL2, DESI2, FCGRT, TIMM29, PSMC6, LURAP1, SMIM3, PTPN12, XTBD1, RPP14, SLC41A1, ANKRD36, ATG3, CDC25C, SLC2A11, TENM2, ZNF638, VHL, PCDHB9, RNMT, RNF145, DDX46, RPL28, HYCC2, RABEP2, GABARAPL1, TNFRSF9, ZNF202, TSKU, NPHP3, CNTNAP3B, ZNF763, ZBTB4, MCRIP1, ALDH3B1, GFOD2, TIMM50, ATG2A, CHMP4C, HTRA2, BDP1, LIMD1, FADS1, SAMHD1, ZNF773, RAD1, S1PR3, MAGT1, BGN, CEP78, FBXO45, MARK2, TPMT, XPO6, ADGRL4, NUMB, SMIM19, UVSSA, GCFC2, AS3MT, ACADSB, COPS7A, CASP9, CTSB, CROCC, ABCA10, SPINK5, UGGT1, NEB, POLR1B, METTL2A, RIOX2, TTLL3, TMEM119, EED, CIBAR1, SNRPD2, POLR1C, KIF21B, MERTK, CYB5D1, MRPS10, LONP2, TAF4, AFF4, EFEMP1, CCL28, UQCRHL, TUG1, ZNF254, SHISA9, ASRGL1, ZNF586, TMEM87A, PTBP2, ZBTB24, ELP3, AKNA, SUMF2, KANSL1, ZNF589, PLEKHG2, RAB29, SPRYD7, NPC2, CUTC, ZNF365, CC2D1B, ZNF329, DPY19L3, CCR6, MOSMO, LYRM7, DEGS1, BAHD1, LETMD1, DLX1, RDH14, ZNF606, CHI3L1, AP1S2, POLR1E, SSR3, SLC44A2, RLF, ASCC1, SORCS1, FBXO42, ZNF551, SRFBP1, ZNF394, TGFB2, HEATR1, GUCD1, PLK2, OGA, KMT2E, BCL2A1, LRRN4CL, PCLAF, LRRFIP1, SDE2, C1QTNF9, RBBP9, MMRN1, C11orf58, MBNL2, HIVEP2, CD209, NICN1, SEMA6A, RGS5, ZNF451, RALY, CFAP418, DHRSX, RSAD1, FBXL12, HFE, C1RL, APOL6, ARHGEF7, SLC39A6, HAUS2, BRPF3, GNE, PELI1, ZNF726, TBX1, AMPD2, TCEAL9, CEP70, PRPF4, CAPN5, ABHD11, PRDM1, TRIT1, PPRC1, RPL15, NR2C1, KRT19, EFHC1, SERAC1, HSPBAP1, MCM4, USP32, IFNAR1, ZNF563, CADM1, TXNDC15, POLH, VANGL2, ZNF780B, APAF1, TTN, ANAPC16, ZNF860, SLFN13, ARFGEF3, LMNB1, PFDN5, AGPAT4, DDOST, GNS, NELL2, HTT, PSMB2, CDH23, DKK2, TAF8, ZNF786, ZNF440, PGAP6, ABCE1, FUT8, ZNF501, ZNF676, EPB41L5, NMT1, CRCP, SDF2L1, DDTL, SARNP, LDLR, RSKR, ADCY3, SLC26A2, SIX4, MRPL30, RINL, ANKRD6, PTK7, TSPAN31, DFFA, RHOF, RASA1, TOPORS, BASP1, RBM19, CLMP, MSH3, PHLDB3, ATG10, ZMIZ2, TMED10, TMT1A, FZD6, ERBB3, LLGL2, IRF8, OPHN1, LRRC57, VSIG1, ARHGEF17, HERPUD2, SIRAL2, PEX26, SPRR2B, NLRC5
Column: pone.0101431.s002.xlsx-Table_S12-Table_S12; pone.0101431.s002.xlsx-Table_S13-Unnamed_2

Genes (6): ZYG11A, POLH, IFT22, CCNYL1, RABEP2, RIGI
Column: pone.0101431.s002.xlsx-Table_S15-Unnamed_5

Paper: PMC4103770
